Paper: PMC4419809
Gene lists read by software from the paper's tables and supplementary files (Rummagene). Names were converted to human gene symbols, whatever the organism studied; row order is not kept.

Column: v1.xml-Table_2-Gene
Genes (14): ATP5F1A, NDUFA6, HSPD1, GLUD1, ACO2, C1QBP, ATP5F1B, SOD2, ALDH2, PRDX3, FH, PHB1, HSPA9, MRPL55
